Source: Rummagene, which extracts columns of genes from supplementary tables. Genes are given as human symbols even where the study used another organism, and not in the table's order.

Genes (16): VEGFA, CCL2, IL10, IL4, IL13, IL6R, IL15, CCL5, IL5, IL9, IL2, TNF, IL6, IL17A, IL7, CXCL10
Column: CEJI-42-31517.nxml--Cytokines_pg_ml
Caption: The results are presented in **Table 1**  Levels of cytokines in patients with multiple drug hypersensitivity, drug allergy, and non-allergicMedianEotaxinFGFG-CSFGM-CSFIFN-γIL-12IL-13IL-15IL-17IL-2IL-4IL-5IL-6IL-7IL-8IL-9IL-1pIL-1RaIP-10IL-10MCP-1MIP-1 αMIP-1 βPDGFRANTESTNF-aVEGF

Paper: PMC5820979
